Gene lists read by software from the paper's tables and supplementary files (Rummagene). Names were converted to human gene symbols, whatever the organism studied; row order is not kept.

Genes (5): ATF3, GAPDH, KLF4, NFKBIA, SOD2
Column: fgene-16-1561644.nxml-TABLE_2-Gene

Paper: PMC12162986
